Paper: PMC6153563
Source: Rummagene, which extracts columns of genes from supplementary tables. Genes are given as human symbols even where the study used another organism, and not in the table's order.

Column: 12020_2018_1674_MOESM1_ESM.docx-1-Taqman_probe_target_gene
Caption: Foster City, CA, USA and relative quantification using TaqMan probes towards target genes. See **Supplementary Materials and Methods**  Supplementary Data
Genes (10): LEP, IL6, CNR1, PPARG, SLC2A4, TSC22D3, FKBP5, IRS1, LPL, GUSB

Column: 12020_2018_1674_MOESM1_ESM.docx-2-Gene_symbol
Caption: Foster City, CA, USA and relative quantification using TaqMan probes towards target genes. See **Supplementary Materials and Methods**  Supplementary Data
Genes (29): PLIN3, DGAT1, AKT1, TNF, PLIN1, PLIN4, TBC1D4, TSC22D3, TIMP4, ADIPOQ, CEBPA, SLC2A4, IRS1, DGAT2, LEP, PLIN2, HSP90AB1, PPARG, CPT1A, CPT1B, PNPLA2, LPL, PDE3B, HSP90AA1, LIPE, HSP90B1, HSD11B1, IFNG, CNR1
